Source: Rummagene, which extracts columns of genes from supplementary tables. Genes are given as human symbols even where the study used another organism, and not in the table's order.

Genes (9): AP3B1 APC FRMD3 ATG2B EDN3 TYRP1 NDUFAF2 ASIP LRMDA
Column: msag255_supplementary_data.pdf-52-Gene

Genes (9): EPAS1 PRKAG2 PPARGC1A JMY KLF3 EGLN1 ALDH1A1 ICA1 AGGF1
Column: msag255_supplementary_data.pdf-53-Unnamed_0

Genes (10): CRHBP GPX8 FOXO3 TNFSF11 RTEL1 LRRIQ1 GLI3 FZD4 COL22A1 NELL1
Column: msag255_supplementary_data.pdf-54-Unnamed_0

Paper: PMC13669788
